Paper: PMC9013574
Source: Rummagene, which extracts columns of genes from supplementary tables. Genes are given as human symbols even where the study used another organism, and not in the table's order.

Column: CMMI2022-5070086.nxml--MCC
Caption: target protein interaction information and imported into Cytoscape to construct the PPI network (Figure **3**)  Analysis of topological parameters of key targetsACHEAPPCHRNA4DRD2EGFRESR1HSP90AA1MAPK3PIK3CARELASRC
Genes (30): OXTR, F2, SRC, MAPK3, SLC18A2, MAOA, DRD2, ADRA2A, ADRA1D, ADRA1B, PIK3CA, DRD3, ACHE, NTSR1, RELA, EGFR, HTR1B, APP, HTR3A, HSP90AA1, HTR2C, ESR1, HTR2A, HTR2B, HTR1A, ADRA1A, ADRA2C, DRD4, CHRNA4, SLC6A3

Column: CMMI2022-5070086.nxml--CLONESS
Genes (30): CDK5, MMP2, ACHE, APP, NFKB1, PRKCA, RELA, SRC, NTRK2, F2, PTPN1, PIK3CA, GRIN1, DRD2, HSP90AA1, GSK3B, ABCB1, CHRNA4, GRIN2B, ESR1, PPARG, HIF1A, MAPT, TNF, EGFR, BRCA1, TOP2A, MAPK3, IGF1R, CDK1

Column: CMMI2022-5070086.nxml--MNC; CMMI2022-5070086.nxml--DEGREE
Genes (30): NFKB1, PPARG, TOP2A, SLC6A3, ESR1, ACHE, SLC18A2, RELA, HSP90AA1, MMP2, TNF, GRIN2B, HIF1A, EGFR, SRC, MAPK3, CDK1, MAPT, HTR3A, DRD4, NTRK2, CHRNA4, APP, PRKCA, GRIN1, DRD2, MAOA, GSK3B, BRCA1, PIK3CA

Column: CMMI2022-5070086.nxml--EPC
Genes (30): SRC, APP, CDK1, SLC6A3, TNF, HTR3A, PPARG, ACHE, MCL1, DRD2, CHRNA4, GRIN2B, RELA, ESR1, NTRK2, GRIN1, BRCA1, MAOA, HSP90AA1, MAPK3, MAPT, HIF1A, PRKCA, NFKB1, PIK3CA, EGFR, SLC18A2, GSK3B, ADRA1B, IGF1R

Column: CMMI2022-5070086.nxml--Name
Genes (11): CHRNA4, APP, PIK3CA, HSP90AA1, SRC, MAPK3, ESR1, RELA, EGFR, ACHE, DRD2
